Source: Rummagene, which extracts columns of genes from supplementary tables. Genes are given as human symbols even where the study used another organism, and not in the table's order.

Genes (5): BIRC5 E2F1 TK1 TOP2A TYMS
Column: bcr1681.nxml--Unnamed_0
Caption: was found between the five proliferation markers analyzed in the STB data set (Table **2**)  Correlation among different proliferation markers in the Stiftung Tumorbank Basel data set and association with survivalE2F1BIRC5TOP2ATK1TYMS

Paper: PMC1929097
